Gene lists read by software from the paper's tables and supplementary files (Rummagene). Names were converted to human gene symbols, whatever the organism studied; row order is not kept.

Genes (37): ABL1, BNIP3, CCND2, CHAD, CIC, COL27A1, DDIT4, DKK2, EIF4EBP1, FGFR1, FLNC, FZD8, GADD45A, H3-5, HSPA1A, ID2, IL11, ITGB8, JAK2, MAD2L2, NCOR1, NFKBIA, NUPR1, PDGFA, PDGFRA, PIM1, PPP2CB, PPP3CA, PRKACA, RAC1, RBX1, RUNX1, SIX1, SMAD3, TGFB3, TGFBR2, THBS4
Column: v1.xml-Table_2-Probe_Name

Genes (8): BAIAP3, CHEK2, CREBBP, HES5, IBSP, PIK3R3, RFC3, WNT10A
Column: v1.xml-Table_3-Probe_Name

Paper: PMC8825887
